Paper: PMC8049831
Source: Rummagene, which extracts columns of genes from supplementary tables. Genes are given as human symbols even where the study used another organism, and not in the table's order.

Column: SCI2021-6631905.nxml--Genes
Caption: Japan and running in a LightCycler 96 (Roche, CH). Primer sequences are outlined in **Table 1**  All primers used for qRT-PCRRUNX2ALPOCNOPNCOL-1OSXAPNC/EBPαFABP4COL-2SOX9ACANβ-Actin
Genes (7): ACAN, ANPEP, BGLAP, FABP4, RUNX2, SOX9, SPP1
